Gene lists read by software from the paper's tables and supplementary files (Rummagene). Names were converted to human gene symbols, whatever the organism studied; row order is not kept.

Genes (8): ADTRP, BICC1, DUOX1, FLYWCH2, LPAR1, NUDT12, PRKG1, SFN
Column: v1.xml-Table_2-Gene

Genes (5): ABCB1, ABCC1, ABCC2, CYP3A5, SLCO1B1
Column: v1.xml-Table_3-Gene

Paper: PMC4059003
